Source: Rummagene, which extracts columns of genes from supplementary tables. Genes are given as human symbols even where the study used another organism, and not in the table's order.

Genes (89): AHR, ARID2, ARID3A, ARNT, BACH1, BATF, BCL11A, CEBPA, CEBPB, CREB1, CREB3, CREM, CTCF, CUX1, E2F4, E2F6, EBF1, EGR1, ELF1, ELF3, ESR1, ESRRA, ETS1, ETS2, FOS, FOXK2, FOXO3, FOXP1, GABPA, GATA2, GATA3, GRHL2, HIF1A, IKZF1, IRF1, IRF2, IRF3, IRF4, JUN, JUNB, KLF6, MAF, MAFB, MAFF, MAFG, MAX, MAZ, MEF2A, MEF2C, MYC, NCOA3, NFATC1, NFE2, NFKB1, NFYB, NR2C2, NRF1, PAX5, PBX2, PBX3, RBPJ, RELA, RFX1, RFX5, RUNX2, SMAD3, SNAPC4, SOX13, SP1, SP4, SPI1, SPIB, STAT1, STAT2, STAT3, TBP, TBX21, TCF12, TCF4, TCF7, TP53, USF1, USF2, YY1, ZBTB11, ZFX, ZNF143, ZNF263, ZNF384
Column: 41467_2024_50963_MOESM5_ESM.xlsx-AUC_TFs-Unnamed_0

Genes (14): CTCF, ELF3, FOXA2, FOXH1, GSC, MAX, MIXL1, RREB1, SMAD2, SMAD4, SOX11, SOX17, SP1, ZIC3
Column: 41467_2024_50963_MOESM7_ESM.xlsx-SuppFig11a-Unnamed_6

Genes (15): ELF3, FOXA2, FOXH1, GSC, MAX, MIXL1, NFE2L2, RREB1, SMAD2, SMAD4, SOX11, SOX17, SP1, ZIC3, ZNF143
Column: 41467_2024_50963_MOESM7_ESM.xlsx-SuppFig11b-Unnamed_6

Paper: PMC11298001
